Paper: PMC12227627
Gene lists read by software from the paper's tables and supplementary files (Rummagene). Names were converted to human gene symbols, whatever the organism studied; row order is not kept.

Column: 41598_2025_Article_9299.nxml-Table_2-CpGs_significantly_associated_with_subjective_stress_reactivity
Genes (25): ADAMTS9, AOX1, ATOH8, CELSR1, CHST1, CLEC3B, CLN5, DAO, EFCAB11, EXOC4, HLA-DRB5, IMMP1L, LHFPL2, MCM8, NCKAP1, PLCH1, PLEKHA1, SHTN1, SLC5A11, SLC6A18, SPECC1, SPRYD7, TMEM11, WDR88, ZFYVE28
